Paper: PMC12510546
Source: Rummagene, which extracts columns of genes from supplementary tables. Genes are given as human symbols even where the study used another organism, and not in the table's order.

Column: pone.0333916.s005.xlsx-overlap-genes-Table_S2_887_differently_expressed_genes_associated_with_melanoma_metastasis_in_GSE46517_and_GSE7553; pone.0333916.s005.xlsx-GSE7553_overlap-genes_expr-Expression_level_of_887_DEGs_in_GSE7553; pone.0333916.s005.xlsx-GSE46517_overlap-genes_expr-Expression_level_of_887_DEGs_in_GSE46517
Genes (863): AACS, AADAC, ABCA12, ABCC3, ABHD5, ABHD6, ACAD8, ACOT1, ACP3, ACSBG1, ACSL1, ACVR1B, ADAM15, ADCYAP1, ADGRL3, ADH1B, ADK, ADPGK, ADRB2, ADSL, AFF1, AFTPH, AGGF1, AGR2, AHNAK2, AKIP1, AKR1B1, AKR1C1, AKR1C2, AKR1C3, AKT3, AKTIP, ALAD, ALDH2, ALDH3A2, ALOX12, ALOX15B, ALOXE3, ALX1, AMOTL2, ANG, ANGEL1, ANK3, ANKHD1, ANO1, ANXA4, ANXA5, ANXA9, AOC1, AOC3, AOPEP, AP1M2, AP1S2, AP3D1, APPL2, AQP5, ARAP2, ARFGAP2, ARHGAP32, ARHGEF10L, ARHGEF12, ARHGEF2, ARHGEF4, ARHGEF5, ARL4D, ARPC1B, ARPC5L, ARSB, ASAP3, ASMTL, ATG2B, ATIC, ATP1B3, ATP2B4, ATP2C2, ATP8B2, AURKA, AUTS2, AZGP1, B3GALT4, B4GALT5, BABAM2, BAG1, BAG5, BARX2, BCAT2, BCL11A, BCL11B, BCL2L2, BCL6, BCR, BDH1, BICC1, BICD2, BICDL1, BID, BLCAP, BLMH, BMAL1, BOLA2, BRD1, BSPRY, BTAF1, BTG1, BTNL3, BTRC, BUB1, C2CD2, C3orf52, CA2, CALU, CAMK1D, CAMK2G, CARD14, CAST, CASZ1, CAT, CAVIN1, CCDC6, CCL14, CCL22, CCNB1, CCNE2, CD207, CD248, CD63, CD9, CDC50B, CDCA3, CDCP1, CDH1, CDHR1, CDK20, CDS1, CEACAM6, CEBPA, CEBPG, CELSR2, CENPF, CENPT, CEP68, CERS2, CERS4, CERS6, CES1, CFD, CHAD, CHCHD3, CHMP1A, CHMP3, CHP2, CHRDL1, CHST11, CIDEA, CIRBP, CITED2, CKB, CKLF, CLCA4, CLDN1, CLDN10, CLDN4, CLDN7, CLDN8, CLIC3, CLIP1, CMA1, CMPK1, CNKSR1, CNPY2, COBL, COBLL1, COL4A5, COL4A6, COPS8, COQ4, CORIN, CORO2A, COTL1, CPA3, CPA4, CPZ, CRAT, CRIM1, CRISPLD2, CRLF1, CRY2, CRYBG3, CSNK1A1, CSNK2A2, CSTPP1, CTDSPL, CTNNBIP1, CTNND1, CTSG, CTSL, CTSV, CWH43, CX3CR1, CXADR, CYB5A, CYB5R1, CYP2C18, CYP2J2, CYP39A1, CYP3A5, CYP4B1, CYP4F8, DAAM1, DCN, DDAH2, DDR1, DDX3X, DEGS1, DENND4C, DENND5A, DEPDC1, DET1, DFFB, DGCR2, DGKA, DGUOK, DHCR24, DHCR7, DHRS1, DHRS7B, DIRAS2, DLG5, DLGAP5, DLK2, DMXL2, DNAJB2, DNASE1L2, DNMBP, DOCK9, DOK4, DOP1A, DPT, DSTN, DTX2, DUSP1, DUSP14, DUSP7, E2F3, ECHDC2, ECHDC3, ECM2, EDN1, EFCAB14, EFEMP1, EFNA1, EFNA4, EFNB2, EFNB3, EFS, EGFR, EGLN3, EGR3, EHD2, EHF, EIF2B2, ELANE, ELAPOR1, ELAVL1, ELL3, ELMO3, ELOVL1, ELOVL4, EML1, EMP2, EN1, ENDOU, ENSA, ENTPD3, EPB41L4B, EPCAM, EPHA1, EPHB3, EPHX2, EPN2, EPN3, EPPK1, EPS8L1, ERAP1, ERBB2, ERCC5, EREG, ERMAP, ESRP1, ESRP2, ETS2, EWSR1, EXOSC9, EXT1, EZR, F10, F11R, FAAH, FABP5, FADS1, FADS2, FAM107A, FASN, FAT2, FBLN1, FBLN2, FBN1, FBXO3, FBXO41, FBXW4, FBXW7, FCER1A, FCGBP, FEN1, FERMT1, FGD6, FGF6, FGFR3, FHL1, FILIP1L, FLNB, FOXN1, FOXN2, FOXO3, FOXO4, FRAT2, FRK, FUT1, FUT2, GABRE, GALNT1, GAN, GAPVD1, GAREM1, GAS1, GAS2L1, GAS6, GATM, GDPD2, GEMIN6, GFOD1, GFOD2, GIPC2, GLS2, GLT8D1, GLUD1, GNAI1, GNG10, GPC1, GPD1, GPRIN2, GPSM2, GPT, GPX3, GRAMD1C, GRAMD2B, GRB2, GRHL2, GSE1, GSN, GSTA3, GSTA4, HAL, HAO2, HARS1, HBS1L, HDAC5, HDHD3, HECA, HES1, HJURP, HK1, HLF, HLTF, HMG20A, HMGCR, HMGCS1, HNRNPC, HOOK1, HOOK2, HOXA10-HOXA9, HRAS, HSD11B1, HSD11B2, HSD17B11, HSPB1, HSPB8, HUS1, HYAL1, ID2, ID4, IDE, IDH2, IDH3A, IFFO1, IFI16, IFNAR2, IGFBP4, IL11RA, IL18, IL20RA, IL22RA1, IL36R, IL36RN, IL37, INAVA, INHBB, INPP1, INPP5A, INVS, IPPK, IRF6, IRX5, ISOC1, ITGA2, ITM2B, ITPKC, ITPR2, JAG1, JAG2, JMJD7, JMJD7-PLA2G4B, JUNB, KATNB1, KCNC2, KCND3, KCNIP2, KCNK1, KDSR, KIAA0513, KIF13B, KIF14, KIF1C, KIF20A, KIF24, KIR2DL4, KLF10, KLF11, KLF13, KLF3, KLHDC2, KLHL12, KLHL18, KLK1, KMT5B, KPLCE, KRT31, KRT33A, KRT35, KRT8, KRT85, LAMA2, LANCL1, LDAF1, LDHB, LFNG, LGALSL, LGR4, LIMCH1, LIMK2, LIPE, LLGL2, LMBRD1, LNPEP, LOXL1, LRBA, LRIF1, LRIG1, LRP4, LRRC1, LRRC59, LRRC8E, LTB4R, LTB4R2, LY6G6D, MAB21L4, MACF1, MAF, MAGEA12, MAGEA2, MAGEA3, MAGEA6, MAGI1, MANSC1, MAOA, MAP3K6, MAP7, MAPK13, MAPKBP1, MARCHF3, MARCKSL1, MARK2, MAST4, MATN4, MBD2, MBOAT2, ME1, MEGF6, MEOX1, METRN, MFN2, MGST2, MINK1, MIPEP, MKNK2, MMP28, MPZL2, MRPL17, MRPS14, MRTFB, MS4A2, MSMB, MSMO1, MSRB1, MST1R, MT4, MTHFS, MTMR1, MUC1, MUC13, MVD, MYCBP2, MYDGF, MYO18A, MYOF, NAB1, NAP1L2, NAPA, NBEAL2, NCAPG2, NCAPH, NCOA1, NDEL1, NDRG2, NDST1, NDST2, NECAP1, NEDD4, NEO1, NET1, NFE2L2, NFIB, NFIC, NFIX, NFKBIA, NLGN4Y, NMRK1, NMU, NOD2, NOL3, NOP53, NOTCH3, NPY1R, NR3C2, NRDC, NUAK1, NUDT7, NYNRIN, OLFML1, OLFML2A, OMD, OPTN, OSBPL2, OSR2, OTUB2, OVOL1, P2RX5, PAFAH1B1, PAIP2B, PAK6, PALLD, PAMR1, PARD3, PARP1, PCDH1, PCP4, PCYOX1, PDGFRL, PDLIM5, PDZD2, PDZK1, PFDN2, PFN2, PGAP2, PGRMC2, PHC1, PHC2, PHLDA1, PHYHIP, PIK3C2B, PIK3R1, PIM1, PIMREG, PINK1, PIP, PITPNA, PKP1, PLA2G2F, PLAGL1, PLBD1, PLCH2, PLCXD1, PLEK2, PLEKHA1, PLEKHG6, PLIN3, PLLP, PLOD1, PLOD3, PLPP1, PLPP2, PLXDC2, PMVK, PNRC1, PON3, POT1, POU2F3, PPARA, PPCDC, PPFIA3, PPFIBP2, PPP1CB, PPP1R12B, PPP1R13B, PPP1R13L, PPP2R3C, PPT1, PRDX2, PRDX4, PRELP, PRRG4, PRSS3, PRSS8, PSRC1, PTGDR, PTGS1, PTH1R, PTP4A2, PTPN13, PTPN21, PTPN3, PTPRF, PTPRJ, PTPRK, PTTG1, PTTG1IP, RAB11A, RAB11FIP1, RAB14, RAB29, RAB5A, RABL3, RAI2, RALGDS, RARG, RBM19, RBM28, RBM47, RCN2, REEP4, RETSAT, RFC4, RHOBTB2, RIMBP2, RIMS3, RIN1, RIOX1, RLIG1, RMND5A, RNASE4, RNF103, RNF114, RNF141, RNF39, RNF43, RNH1, RPH3AL, RPN2, RPS6KB2, RTL10, RTN3, RYR3, SASH1, SAV1, SCGB1D2, SCGB2A2, SCNN1B, SCUBE2, SDC4, SEC11A, SEMA3F, SEMA3G, SERPINB2, SERPINB8, SERPINE2, SFTPD, SGCG, SGMS1, SGPL1, SH2D3A, SH3GLB2, SH3YL1, SIAH2, SIK1, SIK3, SLC10A3, SLC13A2, SLC14A1, SLC16A7, SLC18A2, SLC20A2, SLC24A3, SLC2A4RG, SLC30A1, SLC31A2, SLC38A2, SLC39A2, SLC52A1, SLC61A1, SLC66A2, SLC6A11, SLC6A14, SLC6A9, SLIT3, SLK, SMAD1, SMAGP, SMAP1, SMARCA2, SMPD3, SMPDL3A, SMYD3, SORD, SOWAHC, SOX10, SPAG16, SPAG5, SPP1, SPSB3, SPTBN2, SRBD1, SRD5A1, SRI, SRM, SSH3, ST14, STARD5, STIM1, STMN1, SUPT3H, SUPT7L, SVIL, SYBU, SYNE2, TACC2, TBC1D1, TBC1D17, TBCB, TCHH, TEAD3, TECR, TENT4A, TFAP2B, TFAP2C, TGFA, TGFBR3, TGM1, TGM3, TIAM1, TIMP1, TIPARP, TJP2, TJP3, TLCD3A, TM7SF2, TMED5, TMEM127, TMEM134, TMEM230, TMEM254, TMEM40, TMEM43, TMEM80, TMEM9B, TMPRSS11E, TMT1A, TNFSF10, TNK1, TNKS2, TNNT2, TNR, TNS4, TOB2, TOM1L2, TOP2A, TP53AIP1, TPD52L1, TPP1, TPPP, TPX2, TRIB2, TRIM16, TRIM27, TRIP13, TRPM4, TRPV6, TSC22D3, TSKU, TSPO, TSPYL1, TST, TUBA4B, TUT7, TXNIP, TXNRD1, TYMS, UBAC1, UBE2C, UBE4B, UBIAD1, UBOX5, UBR4, UCHL3, ULK1, UNC93A, UPK1A, UST, VAMP8, VAV3, VIPR1, VPS13D, VPS51, VSTM4, VWA5A, WASF2, WBP1L, WDR12, WDR47, WHR1, WNT7B, WWC1, XPA, YBX3, ZBED8, ZBTB16, ZBTB43, ZBTB7A, ZBTB7B, ZC2HC1A, ZDHHC11, ZDHHC3, ZER1, ZFP36L1, ZFP36L2, ZFYVE21, ZHX3, ZKSCAN5, ZNF185, ZNF219, ZNF273, ZNF423, ZNF780A, ZNF91
